Paper: PMC11750468
Source: Rummagene, which extracts columns of genes from supplementary tables. Genes are given as human symbols even where the study used another organism, and not in the table's order.

Column: main.nxml-Table_1-HSP_gene
Genes (10): CRYAB DNAJB13 DNAJB4 HSPA13 HSPA14 HSPA2 HSPA8 HSPD1 HSPE1 HSPH1
